Paper: PMC4636226 (part 16 of 18)
Source: Rummagene, which extracts columns of genes from supplementary tables. Genes are given as human symbols even where the study used another organism, and not in the table's order.

Column: pone.0141171.s004.xls-Genes_UP_mRNA-Unnamed_15
Genes (964): AAGAB, ABHD14A, ABI3, ACAA2, ACADM, ACAT1, ACSL5, ACTN4, ACTR2, ADA, ADAP1, ADD3, ADGRE5, ADGRG1, ADISSP, AGA, AGK, AGTPBP1, AGTRAP, AHCY, AHSA1, AIDA, AK2, AKR1A1, AKT1, ALG5, ALOX5AP, ANAPC11, ANAPC16, ANAPC5, ANXA1, ANXA2, ANXA4, ANXA5, ANXA6, AOAH, AP1S1, AP1S2, AP2B1, AP2M1, AP2S1, AP3S1, APEH, APMAP, APOBEC3C, APOBEC3G, APOBR, ARB2A, ARF3, ARF5, ARHGEF3, ARHGEF6, ARK2N, ARL2, ARL5A, ARL6IP5, ARL6IP6, ARPC1B, ARPC2, ARPC3, ARPC4, ARPC5, ARRDC3, ASAH1, ATG5, ATMIN, ATOX1, ATP13A2, ATP2B4, ATP5F1C, ATP5F1E, ATP5MC1, ATP5MC3, ATP5MF, ATP5MK, ATP5PB, ATP5PD, ATP5PF, ATP6AP2, ATP6V0E1, ATP6V0E2, ATP6V1F, ATPAF1, ATXN10, AZI2, B3GNT2, BAG1, BATF, BCL2, BCL2L1, BCL2L13, BID, BIN2, BLOC1S1, BLVRA, BORCS7, BRK1, BSG, BST2, BZW2, C12orf75, C1GALT1, C1QBP, C1orf162, CALCOCO2, CALHM6, CALM2, CALM3, CALR, CANX, CAP1, CAPG, CAPN1, CAPN2, CAPNS1, CARD16, CASP1, CASP4, CAT, CBFB, CCDC167, CCDC32, CCDC69, CCDC92, CCNB1IP1, CCNG1, CCNI, CCT3, CCT7, CD164, CD2, CD244, CD300A, CD320, CD38, CD3D, CD3E, CD3G, CD48, CD52, CD53, CD63, CD68, CD79B, CD81, CD8A, CD8B, CD8B2, CD96, CDC25B, CDC42, CDC42EP3, CDK2AP1, CDK4, CDK6, CDKN2D, CENPX, CERS2, CFAP97, CFDP1, CFL1, CFL2, CFLAR, CHCHD10, CHCHD2, CHCHD3, CHMP4A, CHMP4B, CHMP5, CHP1, CHST11, CHST12, CIAO2A, CKLF, CLDND1, CLEC2B, CLIC3, CLPTM1L, CLSTN3, CMC1, CMPK1, CMPK2, CMTM3, CNPY2, COA8, COG4, COMMD3-BMI1, COMMD7, COMMD8, COMT, COPS2, COPS6, COPZ1, COTL1, COX11, COX5A, COX6A1, COX6B1, COX6C, COX7A2L, COX8A, COXFA4, CPNE3, CPQ, CREBRF, CRELD2, CRTAP, CSRP1, CST3, CST7, CSTB, CTDNEP1, CTSB, CTSC, CTSD, CTSH, CTSS, CTSW, CTSZ, CX3CR1, CYB561A3, CYB5A, CYB5R4, CYBA, CYC1, CYP4V2, CYRIB, DAD1, DAP, DARS1, DBI, DBNL, DCAF13, DCPS, DCTD, DCTN3, DCTPP1, DDOST, DDT, DDX46, DDX60, DECR1, DENR, DHFR, DHRS4, DHRS7, DMAC1, DNAJB11, DNAJC10, DNASE2, DNLZ, DNPH1, DPM2, DPP3, DPP4, DRAP1, DSTN, DTX3L, DUSP22, DUSP23, DUT, DYNLL1, DYNLRB1, EAF2, ECHS1, EFHD2, EGLN1, EID1, EIF2AK2, EIF3I, EIF4E3, EIF4EBP2, ELF4, EMB, EMC4, ENO1, EPSTI1, ERAP1, ERP29, ETFA, ETFB, ETHE1, EVI2B, EXOSC1, FAABTP, FABP5, FAM162A, FAM174C, FAM204A, FAS, FBXO25, FBXO6, FCER1G, FCGR3A, FCN1, FCRL3, FCRL6, FDPS, FGFBP2, FGR, FH, FIBP, FKBP11, FKBP1A, FOXN2, FXYD5, GABARAP, GALNT1, GAPDH, GBP1, GBP4, GBP5, GDE1, GDI2, GET3, GFUS, GHDC, GHITM, GIMAP2, GLIPR1, GLIPR2, GLMP, GLRX, GLRX3, GLRX5, GMDS, GMFG, GMPR2, GMPS, GNAI2, GNB1, GNB2, GNG2, GNG5, GNLY, GNPDA1, GNPTAB, GNS, GPI, GPR160, GPX1, GRHPR, GRN, GSDMD, GSTK1, GSTM1, GSTO1, GSTP1, GTF3A, GTF3C6, GZMA, GZMB, GZMH, GZMK, GZMM, H1-0, H1-10, H2BC12, HACD4, HAGH, HAUS1, HBA1, HBA2, HBB, HCLS1, HCST, HDDC2, HDHD2, HELZ2, HERC5, HERC6, HEXB, HIGD1A, HIGD2A, HIKESHI, HINT2, HLA-B, HLA-DRB1, HLA-DRB5, HM13, HMGA1, HMGN4, HNRNPA2B1, HNRNPA3, HNRNPR, HOPX, HPRT1, HPS3, HSD17B12, HSP90B1, HSPA8, HTATIP2, IARS2, ICMT, IDH2, IER3IP1, IFI16, IFI27, IFI27L2, IFI30, IFI35, IFI44, IFI44L, IFI6, IFIH1, IFIT1, IFIT3, IFIT5, IFITM1, IFITM2, IFITM3, IFT25, IFT52, IGBP1, IGLL5, IL12RB1, IL18BP, IL2RB, IL2RG, ILK, ILRUN, IPO4, IQGAP1, IRF2, IRF7, ISG15, ISG20, ISOC2, ITFG1, ITGAL, ITGAM, ITGB1, ITGB1BP1, ITGB2, ITGB7, ITM2C, ITPA, ITPK1, JCHAIN, JPT1, KARS1, KDELR1, KDELR2, KIAA0930, KIAA2013, KLF10, KLRD1, KLRF1, KLRG1, KLRK1, KRT1, KRTCAP2, LAG3, LAMP2, LAMP3, LAMTOR1, LAMTOR2, LAP3, LASP1, LCP1, LGALS1, LGALS3, LGALS3BP, LGALS9, LIMS1, LIPA, LMAN1, LMAN2, LPCAT1, LPXN, LRP10, LTA4H, LY6E, LY75, LYAR, LYPLA1, LYPLA2, LYRM1, LYZ, M6PR, MAD2L1, MAL, MAN1A1, MAPK1, MAPK9, MAPKAPK3, MATK, MCTS1, MDFIC, ME2, MEA1, MEAF6, METTL5, MFHAS1, MFSD1, MNAT1, MPI, MPV17, MRPL10, MRPL11, MRPL24, MRPL36, MRPL48, MRPL51, MRPS11, MRPS15, MSN, MT1F, MT1X, MT2A, MTCH2, MX1, MX2, MYCBP, MYD88, MYDGF, MYL12A, MYL12B, MYL6, MYO1F, MYO1G, MZB1, NAA38, NABP2, NAXE, NBDY, NCAPD2, NCKAP1L, NDUFA1, NDUFA11, NDUFA12, NDUFA2, NDUFAF2, NDUFB1, NDUFB10, NDUFB2, NDUFB3, NDUFB5, NDUFB7, NDUFB9, NEDD8, NHERF1, NKG7, NME1, NME1-NME2, NME2, NMRK1, NPC2, NPDC1, NPRL3, NPTN, NQO2, NRDC, NSMCE1, NT5C3A, NT5DC1, NTPCR, NUCB1, NUDT1, NUDT5, NUTF2, OAS1, OAS2, OAS3, OASL, OAZ1, OLA1, OPTN, ORC4, ORMDL2, OSTC, OSTF1, OSTM1, OXCT1, P4HB, PA2G4, PAFAH1B3, PAICS, PAK2, PARK7, PARP12, PARP16, PARP9, PARVB, PATL2, PCED1B, PCGF5, PCMT1, PCNP, PDAP1, PDCD10, PDCD2, PDCD5, PDE6D, PDIA3, PDIA4, PDIA6, PDLIM1, PEA15, PEPD, PET117, PFDN1, PFDN4, PFN1, PGAM1, PGLS, PHB1, PHF11, PHPT1, PIGK, PIGY, PIK3AP1, PIN1, PIP4K2A, PITPNA, PKM, PLAAT4, PLAC8, PLEK, PLEKHF2, PLEKHJ1, PLGRKT, PLPBP, PLSCR1, PLSCR3, PMAIP1, PMVK, PNKD, POC1B, POLR2G, PPA1, PPA2, PPIA, PPIB, PPIH, PPM1M, PPP1CA, PPP1CC, PPP1R14B, PPP2R5D, PPT1, PRAF2, PRCP, PRDM1, PRDX1, PRDX3, PRDX4, PRDX5, PRDX6, PRELID1, PRF1, PRKACA, PRMT5, PRORP, PRPS2, PRPSAP1, PRR13, PRR5, PRR5L, PRSS23, PSAP, PSENEN, PSMA2, PSMA5, PSMA6, PSMB10, PSMB6, PSMC5, PSMD14, PSMD4, PSMD8, PSMD9, PSME1, PSME2, PSMF1, PTEN, PTGER2, PTMS, PTP4A2, PTPA, PTPN12, PTPN18, PTPN22, PTPN9, PTPRCAP, PTRHD1, PTTG1, PYCARD, PYHIN1, QDPR, QTMAN, RAB27A, RAB29, RAB37, RAB6A, RAB9A, RAC2, RALB, RAP1A, RB1, RBBP7, RBCK1, RBX1, RECQL, REEP5, RER1, REXO2, RGS19, RGS3, RHOA, RHOB, RHOC, RHOT1, RNASEH2B, RNASEH2C, RNF167, RNPEP, ROMO1, RPA1, RPL21, RPL22L1, RPL23A, RPL26, RPL27, RPN2, RPS15A, RPS24, RPS26, RPS27L, RPS6KA1, RPSA, RPUSD3, RRAGC, RRAS, RRM2, RSAD2, RSU1, RTN3, RWDD1, S100A10, S100A11, S100A4, S100A6, S100A8, S100A9, S1PR5, SAE1, SAMD3, SAMD9, SAMD9L, SCP2, SDF2L1, SDHC, SDHD, SEC11A, SEC11C, SEC61A1, SEC61B, SEC61G, SEL1L3, SELENOF, SELENON, SELL, SEPTIN2, SEPTIN7, SERF2, SERGEF, SERPINA1, SERPINB1, SERPINB6, SET, SETD3, SH3BGRL, SH3BGRL3, SH3BP1, SHFL, SHISA5, SHMT2, SIGMAR1, SIRPG, SKA2, SKP1, SLAIN2, SLAMF6, SLAMF7, SLC25A20, SLC25A37, SLC25A46, SLC35A4, SLC35B2, SLC35D2, SLC39A8, SLC40A1, SLC66A3, SMIM20, SMIM29, SMS, SNAP23, SNRPN, SNX15, SNX3, SNX32, SNX6, SP100, SP110, SP140, SPATS2L, SPCS1, SPCS2, SPG21, SPI1, SPN, SPON2, SPPL2A, SQOR, SRI, SRM, SRP14, SSBP3, SSBP4, SSR1, SSR3, SSRP1, ST13, STARD3NL, STAT1, STMN1, STN1, STOM, STOML2, STRADB, STX8, SUB1, SUCLG1, SUCLG2, SUMF2, SYTL3, TAB2, TADA3, TAF12, TAGLN2, TALDO1, TAPBPL, TATDN1, TBCA, TBCB, TBX21, TCEA1, TCEAL8, TCTA, TESC, TFDP1, TGFBR1, TGFBR3, THEMIS, THOC7, TIFA, TIGIT, TIMP1, TM7SF3, TMED10, TMED2, TMED3, TMED9, TMEM101, TMEM106C, TMEM123, TMEM126B, TMEM141, TMEM147, TMEM14C, TMEM160, TMEM230, TMEM256, TMEM258, TMEM35B, TMEM59, TMX1, TNFSF10, TNFSF12, TOR3A, TPGS2, TPM3, TPP1, TPST2, TRAFD1, TRAM1, TRANK1, TRAPPC1, TRAPPC3, TREX1, TRIM14, TRIM22, TRIM25, TRIM69, TSLIG1, TSPAN17, TSPAN31, TTC38, TUBA1B, TXN, TXN2, TXNDC12, TXNDC17, TXNDC5, TXNL1, TXNL4A, TXNRD1, TYMP, TYROBP, UAP1, UBA3, UBB, UBE2E1, UBE2E3, UBE2J1, UBE2L6, UBE2V1, UBL5, UBL7, UBR7, UCHL5, UFC1, UGP2, UQCC2, UQCR10, UQCRC1, UQCRFS1, UQCRH, USB1, USP18, VAMP5, VAMP8, VASP, VAT1, VDAC1, VIM, VPS26B, WARS1, WASHC3, WBP1L, WDR1, XAF1, XBP1, XPOT, XRCC5, YBX3, YIF1A, YIF1B, YWHAH, YWHAQ, ZBP1, ZDHHC2, ZDHHC3, ZEB2, ZFAND1, ZMAT5, ZNF277, ZNF512, ZNF581, ZNF92, ZNRD2, ZSWIM7, ZYX

Column: pone.0141171.s004.xls-Genes_UP_mRNA-Unnamed_16
Genes (1089): AAGAB, AARS1, ABCF2, ABI3, ABRACL, ACAA2, ACADM, ACAT1, ACSL5, ACTN4, ACTR2, ACTR3, ADA, ADA2, ADAP1, ADD3, ADGRE5, ADGRG1, ADISSP, AGA, AGK, AGTRAP, AHCY, AHCYL1, AHSA1, AIDA, AIFM1, AK2, AKR1A1, AKT1, ALDH18A1, ALDOA, ALG8, ALOX5AP, ANAPC11, ANAPC16, ANP32A, ANXA1, ANXA2, ANXA4, ANXA5, ANXA6, AOAH, AP1S1, AP1S2, AP2A1, AP2B1, AP2M1, AP2S1, AP3S1, APEH, APMAP, APOBEC3C, APOBEC3G, APOBR, APOL1, APOL2, ARF3, ARF5, ARHGEF3, ARHGEF6, ARL2, ARL5A, ARL6IP5, ARL6IP6, ARMC6, ARPC1B, ARPC2, ARPC3, ARPC4, ARPC5, ARRB1, ARRDC3, ASAH1, ATG3, ATOX1, ATP13A2, ATP1A1, ATP2B4, ATP5F1C, ATP5F1E, ATP5MC1, ATP5MC3, ATP5MF, ATP5MK, ATP5PB, ATP5PD, ATP5PF, ATP6AP2, ATP6V0E1, ATP6V0E2, ATP6V1D, ATP6V1F, ATPAF1, ATXN10, AZI2, BAG1, BANF1, BATF, BCL2, BCL2L1, BCL2L13, BID, BIN1, BIN2, BLOC1S1, BLVRA, BORCS7, BRI3, BRK1, BSG, BST2, BTN3A2, BZW2, C12orf75, C1QBP, C1orf162, CALCOCO2, CALHM6, CALM2, CALM3, CALR, CANX, CAP1, CAPG, CAPN1, CAPN2, CAPNS1, CARD16, CASP1, CASP4, CAST, CAT, CBFB, CBR1, CBX1, CCDC167, CCDC32, CCDC85B, CCNI, CCT3, CCT5, CCT6A, CCT7, CD164, CD2, CD244, CD27, CD300A, CD320, CD38, CD3D, CD3E, CD3G, CD48, CD52, CD53, CD63, CD68, CD79B, CD81, CD8A, CD8B, CD96, CDC25B, CDC42, CDC42EP3, CDK2AP1, CDK2AP2, CDK4, CDKN1C, CDKN2D, CERS2, CFAP97, CFDP1, CFL1, CFP, CHCHD10, CHCHD3, CHMP2A, CHMP4A, CHMP4B, CHMP5, CHP1, CHST12, CHST2, CIAO2A, CISH, CKLF, CKS1B, CLEC2B, CLIC3, CLNS1A, CLPP, CLPTM1L, CLSTN3, CMC1, CMPK1, CMPK2, CMSS1, CMTM3, CMTM6, CNDP2, CNPY2, CNPY3, COA3, COA4, COA8, COG4, COMMD8, COMT, COPB2, COPS6, COPZ1, COTL1, COX11, COX5A, COX6A1, COX6B1, COX7A2L, CPNE3, CPQ, CREB3, CREBL2, CRELD2, CRTAP, CSF1R, CSK, CSRP1, CST3, CST7, CSTB, CTDNEP1, CTSB, CTSC, CTSD, CTSH, CTSS, CTSW, CTSZ, CUEDC2, CUX1, CWC27, CX3CR1, CXXC5, CYB561A3, CYB5A, CYB5R4, CYBA, CYC1, CYP4V2, CYRIB, DACT1, DAD1, DAP, DARS1, DBI, DBNL, DCAF11, DCAF13, DCK, DCPS, DCTPP1, DDOST, DDT, DDX46, DDX60, DECR1, DEFA3, DEK, DEMA1, DENR, DEXI, DHFR, DHRS4, DHRS7, DIAPH1, DMAC1, DNAJB11, DNAJC10, DNASE2, DNLZ, DNPH1, DPM2, DPP3, DPP4, DPY30, DRAP1, DRC2, DSTN, DTX3L, DUSP22, DUSP23, DUT, DYNC1I2, DYNLL1, DYNLRB1, EAF2, EBNA1BP2, ECH1, ECHDC1, ECHS1, EFCAB14, EFHD2, EGLN1, EID1, EIF2AK2, EIF2S1, EIF2S3, EIF3I, EIF4E3, EIF4EBP2, ELF4, EMB, EMC4, ENO1, EPRS1, EPS15, EPSTI1, ERAP1, ERAP2, ERP44, ESYT1, ETFA, ETHE1, EVI2B, EXOSC1, EXOSC5, FABP5, FAM162A, FAM174C, FAM204A, FAM89B, FBXL8, FBXO6, FCER1G, FCGR3A, FCGR3B, FCN1, FCRL3, FCRL6, FDPS, FERMT3, FGFBP2, FGL2, FGR, FH, FIBP, FKBP1A, FKBP2, FKBP3, FLI1, FOXN2, FXYD5, GABARAP, GALM, GAPDH, GBP1, GBP4, GBP5, GCH1, GDE1, GDI2, GET3, GFUS, GGCT, GHDC, GHITM, GIMAP2, GIMAP4, GIMAP6, GLIPR1, GLIPR2, GLMP, GLRX, GLRX3, GLRX5, GMDS, GMPR2, GMPS, GNAI2, GNB1, GNB2, GNG2, GNG5, GNLY, GNPDA1, GNPTAB, GNS, GOT2, GPI, GPR160, GPR171, GPX1, GRHPR, GRN, GSDMD, GSK3A, GSR, GSTK1, GSTM1, GSTO1, GSTP1, GTF3A, GTF3C6, GZMA, GZMB, GZMH, GZMK, GZMM, H1-0, H2AZ1, H2BC12, HACD4, HADHB, HAGH, HAUS1, HBA1, HBA2, HCFC1R1, HCK, HCLS1, HCST, HDDC2, HDHD2, HDHD5, HELZ2, HERC5, HERC6, HEXB, HIGD1A, HIGD2A, HIKESHI, HINT2, HLA-C, HLA-DRB1, HLA-DRB5, HM13, HMGN4, HMOX1, HNRNPA2B1, HNRNPA3, HNRNPR, HOPX, HPF1, HPRT1, HPS3, HSD17B4, HSP90B1, HSPA8, HTATIP2, IARS2, ICMT, IDH2, IER3IP1, IFI16, IFI27, IFI27L2, IFI30, IFI35, IFI44, IFI44L, IFI6, IFIH1, IFIT1, IFIT3, IFIT5, IFITM1, IFITM2, IFITM3, IFT25, IFT52, IGBP1, IGLL5, IL12RB1, IL2RA, IL2RB, IL2RG, ILK, ILRUN, IMPDH1, IPO4, IQGAP1, IRF2, IRF7, ISG15, ISG20, ISOC2, ITGAL, ITGAM, ITGB1, ITGB1BP1, ITGB2, ITGB7, ITM2C, ITPA, ITPK1, JCHAIN, JPT1, KARS1, KDELR1, KDELR2, KIAA0040, KIAA0930, KIAA2013, KLF10, KLF6, KLRD1, KLRF1, KLRG1, KLRK1, KRCC1, KRT1, KRTCAP2, LAG3, LAMP2, LAMP3, LAMTOR2, LAP3, LARS1, LASP1, LCP1, LCP2, LGALS1, LGALS3, LGALS3BP, LGALS9, LIMS1, LIPA, LMAN1, LMAN2, LPAR6, LPCAT1, LPXN, LRP10, LSM10, LTA4H, LY6E, LY75, LYN, LYPLA1, LYPLA2, LYRM1, LYZ, LZIC, M6PR, MAD2L1, MAL, MAN1A1, MAPK1, MAPK9, MAPKAPK3, MARK2, MAT2B, MATK, MCM3, MCTS1, MDFIC, MDH1, ME2, MEA1, METTL5, MFHAS1, MFSD1, MGST3, MNAT1, MPV17, MRPL11, MRPL14, MRPL24, MRPL36, MRPL48, MRPL51, MRPS11, MRPS31, MS4A7, MSN, MSRB1, MT1F, MT1X, MT2A, MTCH2, MTPN, MVP, MX1, MX2, MYCBP, MYD88, MYL12A, MYL12B, MYL6, MYO1F, MYO1G, MZB1, NAA38, NABP2, NADK, NAXE, NBDY, NBR1, NCAPD2, NCKAP1L, NDRG3, NDUFA1, NDUFA12, NDUFA2, NDUFA8, NDUFAF2, NDUFAF3, NDUFB1, NDUFB10, NDUFB2, NDUFB3, NDUFB5, NDUFB6, NDUFS6, NEDD8, NEK7, NHERF1, NKG7, NME1, NME1-NME2, NME2, NMI, NNT, NPC2, NPDC1, NPRL3, NPTN, NQO2, NRDC, NSMCE1, NT5C3A, NT5DC1, NTPCR, NUCB1, NUDT1, NUDT2, NUDT22, NUDT5, NUTF2, OAS1, OAS2, OAS3, OASL, OAZ1, OAZ2, OGDH, OLA1, OPTN, ORC3, ORC4, ORMDL2, OSTC, OSTF1, OSTM1, OXCT1, P4HB, PA2G4, PAFAH1B3, PAICS, PAK2, PAPSS1, PARK7, PARP1, PARP12, PARP16, PARP4, PARP9, PARVB, PATL2, PCBP1, PCED1B, PCK2, PCMT1, PCNA, PDAP1, PDCD10, PDCD2, PDCD5, PDE6D, PDIA3, PDIA4, PDIA6, PDLIM1, PDLIM2, PDS5A, PDXK, PEA15, PEPD, PFDN4, PFN1, PGAM1, PGAM5, PGD, PGLS, PHB1, PHF11, PHPT1, PIGK, PIGY, PIK3AP1, PIM1, PIP4K2A, PITPNA, PITPNB, PKM, PLAAT4, PLAC8, PLEK, PLEKHF2, PLEKHJ1, PLGRKT, PLPBP, PLSCR1, PLSCR3, PMVK, PNKD, POC1B, POLR2G, PPA1, PPA2, PPIA, PPIB, PPID, PPM1G, PPP1CA, PPP1CC, PPP1R14B, PPP2R5D, PPP3CB, PPT1, PRAF2, PRCP, PRDM1, PRDX1, PRDX3, PRDX4, PRDX5, PRDX6, PRELID1, PRF1, PRKACA, PRKAG1, PRMT1, PRMT5, PRPS2, PRPSAP1, PRR13, PRR5, PRR5L, PRSS23, PSAP, PSENEN, PSMA5, PSMA6, PSMB10, PSMB6, PSMC5, PSMD14, PSMD4, PSMD8, PSMD9, PSME1, PSME2, PSMF1, PTEN, PTGER2, PTMS, PTP4A2, PTPA, PTPN12, PTPN18, PTPN9, PTPRC, PTPRCAP, PTTG1, PYCARD, PYHIN1, QDPR, RAB10, RAB11A, RAB27A, RAB29, RAB37, RAB5B, RABGAP1L, RAC2, RALB, RALBP1, RAP1A, RB1, RBBP7, RBCK1, RBX1, RDH11, RECQL, REEP5, RER1, RGS19, RGS3, RHOA, RHOB, RHOC, RHOT1, RIGI, RNASEH2B, RNASEH2C, RNASEK, RNF130, RNF167, RNF181, RNF187, RNPEP, RPA1, RPA2, RPL21, RPL23A, RPN1, RPN2, RPS27L, RPS6KA1, RPS6KA4, RPUSD3, RRAGC, RRAS, RRM2, RSAD2, RSU1, RTN3, RUVBL1, S100A10, S100A11, S100A4, S100A6, S100A8, S100A9, S1PR5, SAE1, SAMD3, SAMD9, SAMD9L, SAMHD1, SCP2, SDF2L1, SDHAF3, SDHC, SDHD, SEC11A, SEC11C, SEC31A, SEC61A1, SEC61G, SELENOF, SELL, SEPTIN2, SEPTIN7, SERGEF, SERPINA1, SERPINB1, SERPINB6, SET, SETD3, SH2D3C, SH3BGRL, SH3BGRL3, SH3BP1, SH3BP5, SHFL, SHISA5, SHMT2, SIGMAR1, SIRPG, SIRT2, SKA2, SKP1, SLAMF6, SLAMF7, SLC25A11, SLC25A20, SLC25A37, SLC25A46, SLC35A4, SLC35B2, SLC35D2, SLC38A10, SLC39A1, SLC39A8, SLC40A1, SLC46A3, SLC66A3, SMIM20, SMIM29, SMIM30, SMS, SNAP23, SNAP29, SNAPIN, SNF8, SNX15, SNX17, SNX3, SNX32, SNX6, SP100, SP110, SP140, SPATS2L, SPCS1, SPCS2, SPG21, SPI1, SPN, SPON2, SPTLC2, SQOR, SRI, SRM, SSBP1, SSBP4, SSR1, SSR3, SSRP1, ST13, STARD3NL, STAT1, STAT2, STIP1, STMN1, STN1, STOM, STOML2, STRADB, STT3A, STX11, STX8, SUB1, SUCLG1, SUCLG2, SUGT1, SYNGR2, TAB2, TADA3, TAF12, TAGLN2, TALDO1, TAPBPL, TAX1BP3, TBCA, TBCB, TBX21, TCEA1, TCEAL8, TCTA, TESC, TEX264, TFDP1, TGFBR3, THEMIS, THEMIS2, THOC7, TIGIT, TIMM13, TIMMDC1, TIMP1, TLN1, TM7SF3, TMBIM4, TMED10, TMED2, TMED3, TMED9, TMEM101, TMEM106C, TMEM123, TMEM126B, TMEM141, TMEM147, TMEM14C, TMEM230, TMEM250, TMEM258, TMEM35B, TMEM59, TMOD3, TMX1, TNFRSF1B, TNFSF10, TNFSF12, TOR2A, TOR3A, TPD52L2, TPGS2, TPM3, TPP1, TPST2, TRADD, TRAFD1, TRAM1, TRANK1, TRAPPC1, TRAPPC3, TREX1, TRIM14, TRIM22, TRIM69, TSC22D4, TSLIG1, TSPAN17, TSPAN31, TTC1, TTC38, TUBA1B, TWF2, TXN, TXN2, TXNDC12, TXNDC15, TXNDC17, TXNDC5, TXNL1, TXNRD1, TYMP, TYROBP, UBA3, UBB, UBE2E1, UBE2E3, UBE2J1, UBE2L3, UBE2L6, UBE2V1, UBL5, UBL7, UBQLN2, UBR7, UCHL5, UFC1, UGP2, UNC45A, UNC93B1, UQCC2, UQCR10, UQCRC1, UQCRH, USB1, USO1, USP18, VAMP5, VAMP8, VASP, VAT1, VCL, VIM, VKORC1, VMP1, VPS26B, VPS26C, VPS35, VPS35L, VSIR, VTI1B, WARS1, WASHC3, WBP1L, WDR1, WDR11, WDR77, WRNIP1, XAF1, XBP1, XPOT, XRCC5, YBX3, YIF1A, YIF1B, YWHAH, YWHAQ, ZBP1, ZBTB7B, ZDHHC2, ZFAND1, ZMAT5, ZNF277, ZNF512, ZNF524, ZNRD2, ZSWIM7, ZYX

Column: pone.0141171.s004.xls-Genes_UP_mRNA-Unnamed_17
Genes (305): AARS1, ABCF2, ABI3, ACADM, ACP5, ACTR3, ADA, AHCYL1, AHSA1, AIFM1, AK2, ALDH18A1, ANTKMT, APOBEC3C, APOL1, APOL2, ARL6IP5, ARMC6, ARPC5, ATP6V1D, AZU1, BANF1, BATF, BID, BST2, C19orf25, C1orf162, CAPG, CARD16, CASP1, CASP6, CBR1, CBX1, CCT5, CD38, CD68, CD79B, CDK2AP2, CDK4, CDK5RAP3, CDKN1C, CFAP298, CFD, CFP, CHMP5, CHST2, CISH, CITED4, CLIC3, CMPK2, CNDP2, COA3, COA4, COPB2, CREB3, CSF1R, CST3, CTSC, CTSG, CTSS, CTSZ, CUX1, CX3CR1, CXXC5, CYB5A, DACT1, DCTPP1, DDX60, DEFA3, DEFA4, DENND2D, DEXI, DMAC1, DNPH1, DPP3, DPY30, DTX3L, DUSP1, DYNLL1, EAF2, ECH1, ELANE, ENO1, EPSTI1, ERAP2, EXOSC5, FAM13A, FARSA, FBXL8, FBXO6, FCER1G, FCGR3A, FCGR3B, FCN1, FGL2, FGR, FKBP3, FKBP5, FOS, GALM, GATD3, GBP1, GGCT, GIMAP1, GIMAP4, GLRX, GNPDA1, GNS, GOT2, GPR171, GSTO1, GZMB, H2BC12, HBG2, HCK, HDHD2, HERC5, HERC6, HIKESHI, HLA-C, HLA-DRB1, HLA-DRB5, HMOX1, HSD17B4, HSPB1, IARS1, IFI27, IFI30, IFI35, IFI44, IFI44L, IFI6, IFIT1, IFIT3, IFITM3, IFNGR2, IGLL5, IL2RA, ILK, ING4, IRF7, ISG15, ISG20, JPT1, KIAA0930, KLF6, LAMP3, LAMTOR2, LAP3, LGALS3BP, LGALS9, LPAR6, LPCAT1, LPXN, LSM10, LY6E, LYN, LYZ, M6PR, MAPKAPK3, MARK2, MCM3, MCM4, MFSD1, MPO, MRPL14, MRPL24, MRPL51, MRPS31, MS4A7, MSRB1, MT1F, MX1, MX2, MYB, MYC, MYCBP, MYL12A, NAA38, NADK, NASP, NCKAP1L, NDUFA8, NDUFB3, NDUFB6, NEK7, NIT2, NMI, NOP10, NPDC1, NUDT2, NUDT22, OAS1, OAS2, OAS3, P2RX5, PAICS, PARP1, PARP12, PARP9, PGGHG, PHB1, PIK3AP1, PIM1, PLEK, PLSCR1, PMVK, PPID, PRDM1, PRDX3, PRDX4, PRF1, PRPS2, PRTN3, PSMA5, PSMB10, PSME2, PTGER2, PYCARD, RAB10, RAC2, RALB, REC8, RGS19, RHOB, RIGI, RINL, RNASEH2B, RPS4Y1, RPS6KA1, RRAS, RRM2, RSAD2, S100A11, S100A8, S100A9, SAMD9, SAMD9L, SAMHD1, SDHAF3, SELENOH, SEM1, SERPINA1, SH2D3C, SIT1, SKA2, SLAMF6, SLC25A11, SLC25A20, SLC39A1, SLC40A1, SLC50A1, SMIM30, SNAPIN, SOCS2, SP110, SP140, SPATS2L, SPCS2, SPI1, SPON2, STAT1, STAT2, STIP1, STRADB, SUCLG1, TAF12, TALDO1, TCEA3, TCIRG1, TCL1A, TESC, THOC6, TIMMDC1, TMEM126B, TMEM250, TMEM35B, TNFSF10, TRADD, TRIM14, TRIM22, TRIM69, TRMT2A, TSPAN31, TSPAN32, TWF2, TXNDC17, TYMP, TYROBP, UBE2L6, UGCG, ULK3, UNC45A, UNC93B1, UQCC2, USP18, VAMP8, VASP, WARS1, WASHC3, WDR77, WRNIP1, XAF1, YIF1A, ZBP1

Column: pone.0141171.s004.xls-Genes_UP_mRNA-Unnamed_18; pone.0141171.s004.xls-Genes_UP_mRNA-Unnamed_19
Genes (162): AAMP, AARS1, ABI3, ACADM, ACTR3, ADTRP, AGFG1, AHSA1, ANTKMT, APOBEC3C, ARFRP1, ATP6V1D, AZU1, BANF1, BEX3, C1orf162, CAPG, CBR1, CBX1, CCT5, CD68, CD79B, CDK2AP2, CDK4, CDKN1C, CFAP298, CFD, CFP, CHST2, CISH, CITED4, CNDP2, COA3, COPB2, CSF1R, CST3, CTSG, CTSZ, CUX1, CX3CR1, CXXC5, DACT1, DEFA3, DEFA4, DEXI, DPY30, DUSP1, DYNLL1, EFR3A, EGLN2, ELANE, ERAP2, EXOSC5, FARSA, FASTKD4, FCER1G, FCGR3A, FCGR3B, FCN1, FGL2, FGR, FKBP5, FOS, GBP1, GIMAP1, GIMAP4, GLRX, GPR171, HBG2, HCK, HLA-C, HLA-DRA, HLA-DRB5, HLA-F, HMOX1, HSD17B4, HSPB1, IARS1, ICAM2, IFI30, IFIT3, IFITM3, IFNGR2, IGLL5, IL2RA, ING4, IRF8, ISG20, LDLRAP1, LPAR6, LYN, LYZ, MAPK14, MAPKAPK3, MCM4, MPO, MRPS26, MRPS31, MS4A7, MSRB1, MYB, MYC, MZT2A, NASP, NDUFB3, NFKBIZ, NPDC1, NUDT2, OAS1, P2RX5, PIM1, PRDX3, PRKDC, PRTN3, PSMA5, PTGER2, PTP4A3, PYCARD, RAB10, RALB, RBM14, RGS19, RHOB, RIGI, RINL, RRM2, S100A11, S100A8, S100A9, S100B, SDHAF3, SELENOH, SEM1, SERPINA1, SH2D3C, SLC25A20, SLC39A1, SLC40A1, SLC71A2, SMIM30, SNAPIN, SOCS1, SOCS2, SPI1, TCL1A, THOC3, THOC6, TIMMDC1, TMEM250, TMEM35B, TNFSF10, TOR1A, TRIM69, TXNRD2, TYMP, TYROBP, UNC45A, UNC93B1, USP18, VASP, WARS1, WRNIP1

Column: pone.0141171.s004.xls-Genes_UP_mRNA-Unnamed_20
Genes (294): ACADM, ACP5, ACTR3, ADA, ADTRP, AK2, ALOX5AP, ANAPC11, APOBEC3C, ATP5MF, ATP5MK, ATP5PF, ATP6V1D, BCL2L12, BEX3, BOLA3, BST2, C19orf25, CAPG, CARD16, CASP1, CBR1, CCDC32, CCDC85B, CCT5, CD27, CD38, CD74, CD79B, CD8B2, CDK2AP2, CDK4, CHCHD1, CHI3L2, CHLSN, CHMP5, CHST12, CISH, CKS1B, CKS2, CLPTM1L, CMC1, CMPK2, CMSS1, CNPY2, COA3, COA4, COA6, COMMD3-BMI1, COPB2, COX16, COX17, COX5A, COX6A1, CREB3, CRELD2, CSRNP1, CTSC, CTSW, CXXC5, CYB561A3, CYBA, DACT1, DAD1, DCPS, DCTPP1, DDX60, DNPH1, DPY30, DRAP1, DTX3L, DYNLL1, DYNLRB1, EAF2, EBPL, ECH1, EIF2AK2, ENO3, ENY2, EPSTI1, ERGIC2, EXOSC5, FABP5, FARSA, FBXO6, FKBP11, FKBP2, FOS, GALM, GBP1, GFER, GGCT, GIMAP1, GLRX, GPR171, GZMA, GZMK, H1-2, H2AX, H2BC12, HBG2, HDHD2, HELZ2, HERC5, HERC6, HLA-A, HLA-DRB1, HM13, HSP90B1, ICAM2, IDH2, IFI27, IFI35, IFI44, IFI44L, IFI6, IFIT1, IFIT3, IFITM1, IFITM3, IGLL5, IL2RG, IMMP1L, IRF7, ISG15, ISG20, ISOC2, ITM2A, ITM2C, JCHAIN, JPT1, LAG3, LAMP3, LAMTOR2, LAP3, LGALS3BP, LGALS9, LMAN1, LMAN2, LPAR6, LSM10, LY6E, MAN1A1, MCM4, MCTS1, MEA1, MICOS10, MIF, MLEC, MPG, MRPL12, MRPL14, MRPL23, MRPL24, MRPL51, MRPL52, MRPS11, MRPS18C, MRPS34, MT1F, MT2A, MTHFD1, MTLN, MX1, MX2, MYC, MYCBP, MYDGF, MZB1, MZT2A, NAA38, NABP2, NAPRT, NDUFA7, NDUFAF3, NDUFB3, NDUFB6, NDUFS6, NDUFS7, NEDD8, NHP2, NICOL1, NIT2, NKG7, NME1, NOP10, NPDC1, NT5C3A, NUDT1, NUDT2, OAS1, OAS2, OAS3, OASL, ORMDL2, PARP9, PDIA4, PDIA6, PDLIM1, PHB1, PHPT1, PLPP5, PLSCR1, PMAIP1, PMVK, POLR2L, PPIB, PRDX4, PRDX5, PRELID1, PRPS2, PSENEN, PSMA5, PSMA7, PSMB10, PSME2, PTGER2, PTPRCAP, PTTG1, PYCARD, RAB10, REEP5, RGS1, RGS19, RHOB, RIGI, RNASEH2B, RNASEH2C, RNF181, ROMO1, RPS10-NUDT3, RRM2, RSAD2, SAMD9L, SDF2L1, SEC11C, SEC61B, SELENOH, SEM1, SFT2D1, SH2D1A, SHISA5, SIT1, SKA2, SLAMF7, SLC25A11, SLC25A20, SNF8, SOCS2, SOCS3, SP140, SPATS2L, SPCS2, SSR3, STAT1, STRADB, STT3A, TAPBPL, TBCA, TCL1A, THOC3, TIGIT, TMEM208, TMEM230, TMEM250, TMEM258, TMEM35B, TNFSF10, TOMM5, TRADD, TRAPPC5, TRIM14, TRIM69, TRMT112, TUBA1B, TXNDC15, TXNDC17, TXNDC5, TXNRD2, TYMP, UBE2L6, UBE2S, UCP2, UQCC2, USO1, USP18, VKORC1, WARS1, WASHC3, YIF1A, YIF1B, ZBP1, ZCRB1, ZNHIT1
